Paper: PMC7333031
Gene lists read by software from the paper's tables and supplementary files (Rummagene). Names were converted to human gene symbols, whatever the organism studied; row order is not kept.

Column: BMRI2020-3598417.nxml--Primer
Caption: 2-ΔΔCT method was used to calculate relative expression. The primer sequences are listed in **Table 1**  Primer sequences used for qRT-PCR amplificationBRCA15′-ACCAAATCCGTTGACTCCGA-3′STAT15′-TGGTCTCGTGTTCTCTGTTCT-3′STAT25′-AGCCTTGGAATCATCACTCCC-3′CCND15′-CCTCCTTCTGCACACATTTGAA-3′GAPDH
Genes (5): BRCA1, CCND1, GAPDH, STAT1, STAT2
